Source: Rummagene, which extracts columns of genes from supplementary tables. Genes are given as human symbols even where the study used another organism, and not in the table's order.

Genes (5): TIMP3, HLA-DPA1, MBTPS1, HSD17B11, TNXB
Column: v1.xml-Table_1-Gene

Paper: PMC13593049
